Gene lists read by software from the paper's tables and supplementary files (Rummagene). Names were converted to human gene symbols, whatever the organism studied; row order is not kept.

Genes (11): HUWE1, MDM2, RING1, RNF2, STUB1, TOPORS, TRAF6, TRAF7, TRIM28, TRIM39, TRIM65
Column: cells-10-03465.nxml--E3_Ligase
Caption: far, 20 E3 ligases that regulate p53 levels via the UPS have been identified (**Table 1**)  Ubiquitin E3 ligases targeting p53 for degradationMDM2ARF-BP1CHIPCop1Cul1Cul4aCul5SynoviolinTOPORSTrim24TRIM28TRIM39TRIM65CarpiCarp2Pirh2TRAF6TRAF7RNF2RING1

Paper: PMC8700063
